Gene lists read by software from the paper's tables and supplementary files (Rummagene). Names were converted to human gene symbols, whatever the organism studied; row order is not kept.

Genes (642): COL7A1, PPP2R1B, COL5A1, E2F5, KLHL5, RMND5A, PRRT2, GAS1, FOXS1, HAS2, BRME1, BCL2A1, OSBPL5, MED11, CCDC78, FNDC11, NPAS3, ERLIN2, AMMECR1, GLE1, ZCWPW1, CTF1, MDGA1, SOX9, PRX, PRNP, ZNF614, R3HCC1, CNN1, BMAL2, FBXW10, MAPKAPK3, NPFFR2, GTF3A, JPH2, ZNF468, H2BC15, OR2H1, SF3B2, PPP1R3D, PDZK1IP1, C4orf54, EDN2, XRCC6, CA12, RAB8B, RRBP1, ZNF845, PRMT6, FAM43A, NEB, ALDH3A2, MGAT5, PGAP2, CDH1, TMC4, TADA3, FNIP2, ZNF670, MCAT, PURA, COL6A3, WDHD1, VEZT, PRKAG2, SSX7, EIF2S1, SCUBE3, C17orf107, ZNF76, G3BP2, FAM32A, REEP3, ZNF30, RABL6, NIT2, CCDC126, SLC44A3, HSPH1, CLN6, DBT, LEF1, RGS9, CLIC3, IL1RAPL1, JAM3, EIF4EBP2, FAM220A, SOX12, RELN, APBA2, ZSWIM9, ZNF106, PFKM, TMEM130, PBRM1, RAB23, MTUS1, NID2, B4GALNT3, REEP2, ANKRD11, SLC25A42, INHBE, ROM1, RSPO3, TMEM169, KDM2B, LAMA4, PRELID2, WNT2, KCP, HRCT1, KRT86, MGAM, ZNF688, SYT13, ZIC5, RGS19, FAM222B, LRRC45, TRMT2B, SINHCAF, KCNMB4, NIPAL1, MST1, FLT3LG, COL26A1, CHMP1B, TMED10, ODAD4, NOTUM, TCF7L1, UBQLN2, RRAGD, AGBL2, CEP128, MALSU1, FOXP4, CHGA, PNMA8B, TGFB2, COL1A1, SNPH, FAM227A, C19orf33, COL9A2, CEP131, RPP40, PARP16, AGMAT, PSMB4, SPRED3, KCNH7, TACSTD2, SPTLC2, XKR5, RAD1, LRRC37A3, ZBTB12, TMEM216, KRT15, ZNF83, SEMA4F, GNB1L, JPH3, VIT, MYH7B, OTUB2, CCNA1, MPV17L2, VTA1, PRDX4, CACNG4, NPTX1, EMC6, TMEM74, OR12D2, TFEC, TMEM54, USP38, UBE2D4, POLR3K, TRIOBP, LIFR, NOX5, OLFML2A, MAP3K3, HLA-DPA1, NKX3-2, CPZ, CYP1B1, VGLL4, XK, ANK1, SLC23A3, FDXR, SLC35D4, DENND2A, MICAL2, KCNK6, IGFBP3, RASA2, CSTB, HDGFL2, ABCE1, POLR2D, ENOX2, HOXC5, HEXIM1, ZNF793, TYW5, IL6ST, ENSA, SLC25A23, NR2F6, WBP4, CTNND1, CLIP2, AKAP5, KCNJ2, PTGFRN, EDN1, PTPRJ, SLC45A1, KXD1, UCP1, TPM4, B4GALT1, CAAP1, BEX3, RPL26L1, CYB5R5, JDP2, MEX3D, TCTN3, PTER, SERPINB2, RAB15, FAM120AOS, CHST14, CSK, IDI1, LONP1, CFAP184, SLFN12L, GDF6, CADM4, ADAM11, PDZD7, MRPS14, TMEM170A, SLC6A13, LIX1, TRIM73, PTPN22, ERCC4, NUDT4B, FKTN, RAD23A, JAK2, FAM171A1, KIF17, HOXC10, DUSP7, PPP1R14C, SLC66A3, ARHGAP21, ST3GAL6, TTLL11, LAMTOR1, HYDIN, BICRA, VOPP1, HTR7, MTSS2, PNLIPRP3, KIF2A, IFT27, DYRK1B, TTLL3, FMN1, ESRP2, SLX1A, ANKRD13C, FBXW10B, PIM2, DNASE1L2, TOP1MT, SHISAL1, ADCY10, CMTM3, MESD, MYOZ1, COX6B1, EPB41L1, SH2B1, CTC1, IFNLR1, SCARA3, KRABD4, KAT14, SH3PXD2A, SLC19A3, ZNF420, KRT34, CD99, INHBA, DARS1, TMEM26, COL4A4, PFKL, LRRC32, KIF1C, PCDH10, TTC34, RASSF8, SAMD14, LPCAT1, PRRX2, BAK1, ST8SIA6, KLF17, CLDN1, HMG20A, GALNT12, TMEM64, GPR155, SFRP4, ITGAV, ERVMER34-1, NDRG2, CHCHD3, RFWD3, AGMO, TAL1, TOMM70, EFCAB10, SSX1, ANKRD52, EIF3M, MPP7, PAQR6, PDGFD, F8A2, ITPRIPL1, EPHA3, KRT33B, PPP1R9B, EREG, GLMN, L2HGDH, SBK3, PDE6A, GLB1L, PTGES3, ZNF160, LNP1, LIPG, SLC30A9, NIPSNAP3B, PNRC2, APLN, SVEP1, ATPAF1, DNAAF9, GATM, PCNX3, PGF, SMIM43, CEND1, C3AR1, ADIPOR2, POLR3G, TRIM55, KIFBP, BTG2, ANPEP, TMEM250, MEGF6, GPR15LG, MIMS2, FNDC4, ZNF66, SLC10A5, SST, SGPL1, HOXD11, LMO1, ZNF652, MCIDAS, SLC7A7, TM4SF4, DNAAF8, MGAT4C, LRIT3, SDC4, DHX29, MYO9B, H2BC11, TRIM36, ADISSP, TMEM154, NES, PM20D2, TM4SF1, GMNN, BICD2, PFN2, IL27RA, FGFR4, PLEKHH1, C2CD2, HYAL3, TCF3, GOLGA8Q, GPM6B, ALG14, TCF21, MYEOV, TBC1D30, ADA, CBFB, HABP4, PCNT, AFG2A, TRIM7, PKIB, TMCC2, DCP1A, ZNF114, ZNF836, OPRL1, APOL2, OLFML2B, TSHZ1, IGFBP4, EPB41L2, PSENEN, ZNF124, XKR4, CTDSPL, GK, ZNF227, PNMA2, DENND5A, NIPA2, PPP2R2B, TRIB3, TBC1D10B, KPNA3, LRRC70, CCNYL1, CLNS1A, GALNT5, NCKAP5, ARL14, CBLN2, LYPD6, PCSK4, ADGRV1, GANAB, HTR2B, ZNF596, LONRF1, TNNC1, CGN, LPAR4, PADI2, ZNF415, FZD3, ADAMTS6, ARHGEF19, KAZALD1, THBS4, CDK14, EML5, GTF2H2, SMURF2, F8A1, LHX4, OLA1, TMEM179, ULBP1, MGAT2, MT1A, BAAT, MLPH, SAMTOR, TCAP, FAM222A, PTGDS, DIP2C, TMEM237, ME2, SH3BGRL2, ZDHHC16, CCM2L, SLC71A1, MOB3B, CDR2L, LIN28B, LRRC8A, TUBB4A, TMEM37, SLC6A6, ITGA11, ARCN1, SLC25A39, DIRAS2, AXL, SAMD11, ABHD4, CCDC88C, KATNAL1, GCH1, EGR1, SETD7, C6orf163, APPBP2, ABCB10, PNKD, C1QTNF3, ANXA6, NCAPD3, GSDME, SOWAHD, CCDC134, FAM156B, PLAAT2, TIPE3, SSTR5, CALHM5, ACSL6, ZNF616, CCDC9, RAB11FIP3, HIGD2A, ARID3A, FOSB, CDC42EP4, HOXC4, CASP7, MYO18A, PAK4, PREX1, OGFR, IFNAR2, SLC7A2, AGER, FRAT2, ZNF17, SLX1B, PRXL2B, KSR2, NECTIN2, LRRC8B, KBTBD7, B3GNT5, TSLIG3B, COL28A1, SH3GL3, STRADB, ANKRD46, FAM234B, FER, RASL11B, USP2, SLC45A3, MAGI1, STK38, THBS1, RAB6D, ZNF766, SSC5D, MFSD1, HEXIM2, MUC1, SYNE3, ZW10, HOXD10, ZNF525, TOMM22, ZFYVE28, GDF11, ZNF469, SPTBN5, RPA1, ZBTB42, H2BC5, FGFR3, XPC, SNCG, ZPLD1, CETN2, PEG10, RTKN2, FCAMR, SRPK1, MTFR1L, DDIT4, GXYLT1, COL13A1, ZNF765, FAM90A1, SPG21, PCBD1, ZSCAN31, MEX3A, ZNF18, ARPP19, ATPSCKMT, CDK2, GTSE1, GOLGA2, GDPD3, UBE2W, CCDC80, PLAT, GOLGA3, IMPA1, ETV4, TRIM25, MBD2, SOD2, GRIP2, SPINK1, ELFN2, TNFAIP1, SACK1B, DUSP18, STX12, HLF, FKBP7, GALR2, EPGN, MAD1L1, FUT9, CACTIN, ADAMTS15, KICS2, RNF40
Column: 13046_2022_2452_MOESM1_ESM.xlsx-siMILIP_vs_sictrl_significant-gene_id
Caption: Additional file 1

Paper: PMC9414127
